Source: Rummagene, which extracts columns of genes from supplementary tables. Genes are given as human symbols even where the study used another organism, and not in the table's order.

Genes (1232): A2M A2ML1 ABI3BP ACAN ACTA2 ACTG2 ACTN1 ADAM10 ADAM11 ADAM12 ADAM15 ADAM17 ADAM18 ADAM19 ADAM2 ADAM20 ADAM21 ADAM22 ADAM23 ADAM28 ADAM29 ADAM30 ADAM32 ADAM33 ADAM7 ADAM8 ADAM9 ADAMDEC1 ADAMTS1 ADAMTS10 ADAMTS12 ADAMTS13 ADAMTS14 ADAMTS15 ADAMTS16 ADAMTS17 ADAMTS18 ADAMTS19 ADAMTS2 ADAMTS20 ADAMTS3 ADAMTS4 ADAMTS5 ADAMTS6 ADAMTS7 ADAMTS8 ADAMTS9 ADAMTSL1 ADAMTSL2 ADAMTSL3 ADAMTSL4 ADAMTSL5 ADIPOQ ADNP AEBP1 AGRN AGT AKR1C1 ALDH1A3 ALPK2 AMBN AMBP AMELX AMELY AMH ANGPT1 ANGPT2 ANGPT4 ANGPTL1 ANGPTL2 ANGPTL3 ANGPTL4 ANGPTL5 ANGPTL6 ANGPTL7 ANOS1 ANXA1 ANXA10 ANXA11 ANXA13 ANXA2 ANXA3 ANXA4 ANXA5 ANXA6 ANXA7 ANXA8 ANXA8L1 ANXA9 APC APOA1 APP AQP1 AREG ARHGAP5 ARHGDIA ARTN ASPN ASTL BAALC BASP1 BCAN BDNF BGLAP BGN BMP1 BMP10 BMP15 BMP2 BMP3 BMP4 BMP5 BMP6 BMP7 BMP8A BMP8B BMPER BRINP2 BRINP3 BSG BSPH1 BST1 BTC C17orf58 C1QA C1QB C1QC C1QL1 C1QL2 C1QL3 C1QL4 C1QTNF1 C1QTNF2 C1QTNF3 C1QTNF4 C1QTNF5 C1QTNF6 C1QTNF7 C1QTNF8 C1QTNF9 C1QTNF9B C1R C1S CALD1 CALU CAVIN1 CBLN1 CBLN2 CBLN3 CBLN4 CCBE1 CCL1 CCL11 CCL13 CCL14 CCL15 CCL16 CCL17 CCL18 CCL19 CCL2 CCL20 CCL21 CCL22 CCL23 CCL24 CCL25 CCL26 CCL27 CCL28 CCL3 CCL3L3 CCL4 CCL4L2 CCL5 CCL7 CCL8 CCN1 CCN2 CCN3 CCN4 CCN5 CCN6 CD109 CD209 CD34 CD44 CD59 CD99 CDCP2 CDH11 CDH5 CDH6 CDKN1A CELA1 CELA2A CELA2B CELA3A CELA3B CFC1 CFC1B CFHR1 CHAD CHADL CHRD CHRDL1 CHRDL2 CILP CILP2 CKAP4 CLC CLCF1 CLEC10A CLEC11A CLEC12A CLEC12B CLEC14A CLEC17A CLEC18A CLEC18B CLEC18C CLEC19A CLEC1A CLEC1B CLEC2A CLEC2B CLEC2D CLEC2L CLEC3A CLEC3B CLEC4A CLEC4C CLEC4D CLEC4E CLEC4F CLEC4G CLEC4M CLEC5A CLEC6A CLEC7A CLEC9A CLIP3 CNN1 CNN2 CNN3 CNTF COCH COL10A1 COL11A1 COL11A2 COL12A1 COL13A1 COL14A1 COL15A1 COL16A1 COL17A1 COL18A1 COL19A1 COL1A1 COL1A2 COL20A1 COL21A1 COL22A1 COL23A1 COL24A1 COL25A1 COL26A1 COL27A1 COL28A1 COL2A1 COL3A1 COL4A1 COL4A2 COL4A3 COL4A4 COL4A5 COL4A6 COL5A1 COL5A2 COL5A3 COL6A1 COL6A2 COL6A3 COL6A5 COL6A6 COL7A1 COL8A1 COL8A2 COL9A1 COL9A2 COL9A3 COLEC10 COLEC11 COLEC12 COLQ COMP COPE CPAMD8 CPN2 CRELD1 CRELD2 CRHBP CRIM1 CRIPTO CRISPLD1 CRISPLD2 CRLF1 CRLF3 CRNN CRYAB CSF1 CSF2 CSF3 CSH1 CSH2 CSHL1 CSPG4 CSPG5 CST1 CST11 CST2 CST3 CST4 CST5 CST6 CST7 CST8 CST9 CST9L CSTA CSTB CSTL1 CTF1 CTHRC1 CTSA CTSB CTSC CTSD CTSE CTSF CTSG CTSH CTSK CTSL CTSO CTSS CTSV CTSW CTSZ CX3CL1 CXCL1 CXCL10 CXCL11 CXCL12 CXCL13 CXCL14 CXCL2 CXCL3 CXCL5 CXCL6 CXCL8 CXCL9 CXCR4 CYP1B1 CYTH2 DAB2 DAG1 DCN DDR2 DENND4B DES DHH DIAPH1 DKK3 DMBT1 DMP1 DMRT2 DPT DPYSL3 DSPP DVL1 EBI3 ECM1 ECM2 EDA EDIL3 EDNRA EFEMP1 EFEMP2 EGF EGFL6 EGFL7 EGFL8 EGFLAM EGLN1 EGLN2 EGLN3 EHF ELANE ELFN1 ELFN2 ELN ELOA ELSPBP1 EMCN EMID1 EMILIN1 EMILIN2 EMILIN3 EML1 EMP3 ENPEP EPGN EPHB3 EPO EPYC EREG ESM1 EYS F10 F12 F13A1 F13B F2 F2R F7 F9 FAM20A FAM20B FAM20C FAP FASLG FBLN1 FBLN2 FBLN5 FBLN7 FBN1 FBN2 FBN3 FCN1 FCN2 FCN3 FGA FGB FGF1 FGF10 FGF11 FGF12 FGF13 FGF14 FGF16 FGF17 FGF18 FGF19 FGF2 FGF20 FGF21 FGF22 FGF23 FGF3 FGF4 FGF5 FGF6 FGF7 FGF8 FGF9 FGFBP1 FGFBP2 FGFBP3 FGFR1 FGG FGL1 FGL2 FILIP1L FLG FLG2 FLII FLT3LG FMOD FN1 FNDC1 FNDC7 FNDC8 FPR1 FRAS1 FREM1 FREM2 FREM3 FRZB FST FSTL1 FSTL3 FYN FYTTD1 FZD7 G0S2 GAS1 GAS6 GDF1 GDF10 GDF11 GDF15 GDF2 GDF3 GDF5 GDF6 GDF7 GDF9 GDNF GH1 GH2 GJA1 GJB2 GLDN GNG11 GPC1 GPC2 GPC3 GPC4 GPC5 GPC6 GREM1 GRIFIN GSDME GSN HABP2 HAPLN1 HAPLN2 HAPLN3 HAPLN4 HBEGF HCFC1 HCFC2 HGF HGFAC HHIP HIF1A HMCN1 HMCN2 HMSD HNMT HOXA5 HPSE HPSE2 HPX HRAS HRG HRNR HSD17B6 HSPG2 HTRA1 HTRA3 HTRA4 HYAL1 HYAL2 HYAL3 HYAL4 IBSP ICAM1 ID3 IFNA1 IFNA10 IFNA13 IFNA14 IFNA16 IFNA17 IFNA2 IFNA21 IFNA4 IFNA5 IFNA6 IFNA7 IFNA8 IFNB1 IFNE IFNG IFNK IFNW1 IGF1 IGF2 IGF2R IGFALS IGFBP1 IGFBP2 IGFBP3 IGFBP4 IGFBP5 IGFBP6 IGFBP7 IGFBPL1 IGFLR1 IGSF10 IHH IL10 IL11 IL12A IL12B IL13 IL15 IL16 IL17A IL17B IL17C IL17D IL17F IL18 IL19 IL1A IL1B IL1RN IL2 IL20 IL22 IL23A IL24 IL25 IL26 IL3 IL34 IL36A IL36B IL36G IL36RN IL37 IL38 IL4 IL5 IL6 IL7 IL9 IMPG1 IMPG2 INHA INHBA INHBB INHBC INHBE INS INS-IGF2 INSL3 INSL5 INSL6 INTS14 INTS6L ISLR ISM1 ISM2 ITGA1 ITGA11 ITGA2 ITGA2B ITGA3 ITGA7 ITGA8 ITGA9 ITGAV ITGAX ITGB1 ITGB2 ITGB3 ITGB5 ITGB6 ITIH1 ITIH2 ITIH3 ITIH4 ITIH5 ITIH6 ITLN1 ITLN2 JAM3 JUN JUP KAZALD1 KCNK2 KCP KDELR3 KERA KITLG KNG1 KY LAMA1 LAMA2 LAMA3 LAMA4 LAMA5 LAMB1 LAMB2 LAMB3 LAMB4 LAMC1 LAMC2 LAMC3 LDB2 LEFTY1 LEFTY2 LEP LGALS1 LGALS12 LGALS13 LGALS14 LGALS16 LGALS2 LGALS3 LGALS4 LGALS7 LGALS8 LGALS9 LGALS9B LGALS9C LGALSL LGI1 LGI2 LGI3 LGI4 LIF LMAN1 LMAN1L LMCD1 LOX LOXL1 LOXL2 LOXL3 LOXL4 LPA LRG1 LRP1 LRP4 LRRC17 LRRC32 LTA LTB LTBP1 LTBP2 LTBP3 LTBP4 LUM MAF MAP1B MAP2K1 MAPK1 MAPK3 MARCKS MARCKSL1 MASP1 MASP2 MATN1 MATN2 MATN3 MATN4 MBL2 MCAM MDK MEGF10 MEGF11 MEGF6 MEGF8 MEGF9 MEP1A MEP1B MEPE MFAP1 MFAP2 MFAP3 MFAP4 MFAP5 MFGE8 MGP MLLT11 MMD MMP1 MMP10 MMP11 MMP12 MMP13 MMP14 MMP15 MMP16 MMP17 MMP19 MMP2 MMP20 MMP21 MMP23B MMP24 MMP25 MMP26 MMP27 MMP28 MMP3 MMP7 MMP8 MMP9 MMRN1 MMRN2 MOXD1 MRC2 MST1 MSTN MUC1 MUC12 MUC13 MUC15 MUC16 MUC17 MUC19 MUC2 MUC20 MUC21 MUC22 MUC3A MUC4 MUC5AC MUC5B MUC6 MUC7 MUCL1 MUSK MXRA5 MYL2 MYL9 MYLK NAA11 NBL1 NCAM1 NCAN NDNF NDUFAF3 NELL1 NELL2 NGF NGLY1 NID1 NID2 NME1 NME2 NNMT NODAL NOTCH2 NOTCH3 NPNT NRG1 NRG2 NRG3 NRG4 NRN1 NRTN NTF3 NTF4 NTN1 NTN3 NTN4 NTN5 NTNG1 NTNG2 NYX OGFOD1 OGFOD2 OGN OIT3 OMD OPRPN OPTC OSM OTOG OTOL1 OVGP1 P3H1 P3H2 P3H3 P4HA1 P4HA2 P4HA3 P4HTM PAK1 PALLD PAMR1 PAPLN PAPPA PAPPA2 PARM1 PCDHGC3 PCOLCE PCOLCE2 PCSK5 PCSK6 PDGFA PDGFB PDGFC PDGFD PDGFRA PDGFRB PDGFRL PDPN PECAM1 PF4 PF4V1 PFKFB3 PFN1 PGF PHLDB1 PI3 PIK3CA PIK3CG PIK3IP1 PIK3R1 PKIB PLAGL1 PLAT PLAU PLAUR PLG PLOD1 PLOD2 PLOD3 PLPP2 PLTP PLXDC1 PLXDC2 PLXNA1 PLXNA2 PLXNA3 PLXNA4 PLXNB1 PLXNB2 PLXNB3 PLXNC1 PLXND1 PMEPA1 PMP22 PODN PODNL1 POMZP3 POSTN PPBP PPIC PRELP PRG2 PRG3 PRG4 PRL PRR16 PRSS1 PRSS12 PRSS2 PRSS3 PSG5 PSPN PTGIS PTN PTPRS PXDN PXDNL PXN PZP RAB31 RAF1 RARRES2 REG1A REG1B REG3A REG3G REG4 RELN RGS16 RGS5 RHOA RHOB RHOC RHOG RHOQ RND3 ROCK1 RPS6KC1 RPSA RPTN RSPO1 RSPO2 RSPO3 RSPO4 S100A1 S100A10 S100A11 S100A12 S100A13 S100A14 S100A16 S100A2 S100A3 S100A4 S100A5 S100A6 S100A7 S100A7A S100A8 S100A9 S100B S100G S100P S100Z S1PR1 SBSPON SCG2 SCG5 SCUBE1 SCUBE2 SCUBE3 SDC1 SDC2 SDC3 SDC4 SELENOP SEMA3A SEMA3B SEMA3C SEMA3D SEMA3E SEMA3F SEMA3G SEMA4A SEMA4B SEMA4C SEMA4D SEMA4F SEMA4G SEMA5A SEMA5B SEMA6A SEMA6B SEMA6C SEMA6D SEMA7A SERPINA1 SERPINA10 SERPINA11 SERPINA12 SERPINA2 SERPINA3 SERPINA4 SERPINA5 SERPINA6 SERPINA7 SERPINA9 SERPINB1 SERPINB10 SERPINB11 SERPINB12 SERPINB13 SERPINB2 SERPINB3 SERPINB4 SERPINB5 SERPINB6 SERPINB7 SERPINB8 SERPINB9 SERPINC1 SERPIND1 SERPINE1 SERPINE2 SERPINE3 SERPINF1 SERPINF2 SERPING1 SERPINH1 SERPINI1 SERPINI2 SFRP1 SFRP2 SFRP4 SFRP5 SFTA2 SFTPA1 SFTPA2 SFTPB SFTPC SFTPD SGCE SH3BP4 SHC1 SHH SIRT3 SLIT1 SLIT2 SLIT3 SLPI SMOC1 SMOC2 SMTN SNED1 SPAM1 SPANXA1 SPARC SPARCL1 SPOCK1 SPOCK2 SPOCK3 SPON1 SPON2 SPP1 SRGN SRPX SRPX2 ST14 ST7L SULF1 SULF2 SV2B SVEP1 TAGLN TCF4 TCF7L2 TCHH TCHHL1 TECTA TECTB TEK TENM2 TGFA TGFB1 TGFB2 TGFB3 TGFBI TGM1 TGM2 TGM3 TGM4 TGM5 TGM6 TGM7 THBS1 THBS2 THBS3 THBS4 THPO THSD4 THSD7A THY1 TIE1 TIMP1 TIMP2 TIMP3 TIMP4 TINAG TINAGL1 TLL1 TLL2 TLN1 TM7SF3 TMEM47 TMPRSS15 TNC TNF TNFAIP6 TNFRSF11B TNFSF10 TNFSF11 TNFSF12 TNFSF13 TNFSF13B TNFSF14 TNFSF15 TNFSF18 TNFSF4 TNFSF8 TNFSF9 TNN TNR TNXB TPM1 TPO TSKU TSPEAR USH2A VAV3 VCAN VEGFA VEGFB VEGFC VEGFD VGLL4 VIM VIT VTN VWA1 VWA2 VWA3A VWA3B VWA5A VWA5B1 VWA5B2 VWA7 VWC2 VWC2L VWCE VWDE VWF WDTC1 WFIKKN1 WFIKKN2 WIF1 WNT1 WNT10A WNT10B WNT11 WNT16 WNT2 WNT2B WNT3 WNT3A WNT4 WNT5A WNT5B WNT6 WNT7A WNT7B WNT8A WNT8B WNT9A WNT9B WWTR1 XCL1 XCL2 ZEB1 ZFP91 ZNF521 ZP1 ZP2 ZP3 ZP4 ZPLD1 ZYX
Column: mmc4.xlsx-Sheet1-ECM_gene

Genes (1342): AACS AAMP AARS1 AASS AATF ABCC4 ABCE1 ABCF1 ABCF2 ABHD12 ABHD16A ABHD6 ABRAXAS2 ACAA2 ACACA ACADL ACADS ACADVL ACAT2 ACBD3 ACLY ACO2 ACOT7 ACOT8 ACOT9 ACOX1 ACP2 ACSL3 ACSS2 ACTB ACTN1 ACTR1A ADAM10 ADPGK ADSS2 AFG3L2 AGL AGO1 AHCY AHCYL1 AHNAK AHSA1 AK1 ALCAM ALDH18A1 ALDH2 ALDH3A1 ALDH3A2 ALDH4A1 ALDH6A1 ALDH9A1 ALDOC ALKBH5 ANAPC10 ANAPC5 ANAPC7 ANKHD1 ANKMY2 ANKRD17 ANKRD46 ANKRD52 ANPEP ANXA1 ANXA11 ANXA3 ANXA4 ANXA5 ANXA6 ANXA7 AP1M1 AP2A1 AP2B1 AP2M1 AP3B1 AP3D1 AP3M1 API5 APMAP ARAP1 ARCN1 ARF5 ARF6 ARGLU1 ARHGEF2 ARHGEF40 ARHGEF7 ARIH1 ARL2 ARL6IP1 ARL8B ARPC2 ASAH1 ASAP1 ASCC2 ASCC3 ASPH ATAD3B ATIC ATL3 ATP13A1 ATP5F1A ATP5F1B ATP5F1C ATP5PO ATP6V0A1 ATP6V0D1 ATP6V1A ATP6V1B2 ATP6V1D ATXN10 ATXN2L AUH BAG2 BAK1 BAZ1A BCAS3 BCKDHA BDH1 BGN BICD1 BIRC6 BLMH BLVRA BLVRB BMS1 BOP1 BRD8 BSDC1 BTF3 BTF3L4 BUB3 BYSL BZW1 BZW2 CACYBP CAD CALR CALU CAMK1 CAMK2G CAND1 CAND2 CANX CAPG CAPN1 CAPN2 CAPN5 CAPNS1 CAPRIN1 CASP7 CAT CAV1 CAVIN1 CBX1 CBX5 CCAR2 CCDC102A CCDC6 CCDC80 CCDC88A CCT2 CCT3 CCT4 CCT5 CCT6A CCT7 CCT8 CD2AP CDC27 CDC42BPB CDK1 CDK19 CDK2 CDK4 CDK5 CDK6 CDK7 CDV3 CEP41 CHCHD3 CHD1 CHEK1 CHMP4B CHMP7 CHORDC1 CIAPIN1 CIP2A CKAP4 CKAP5 CLASP1 CLASP2 CLIC4 CLIP1 CLPX CLTB CLTC CLUH CNBP CNN2 CNN3 CNOT1 CNOT10 CNOT11 CNOT12 CNPY2 COBLL1 COG1 COG2 COG4 COL11A1 COL12A1 COL1A1 COL1A2 COL5A1 COL5A2 COL7A1 COPS3 COPS4 COPS6 CORO1B CORO1C CORO2B CORO7 COX15 CPD CPNE2 CPNE3 CPSF2 CPT1A CRAT CRELD1 CRIP2 CRKL CRTAP CRYAB CSDE1 CSE1L CSNK1D CSRP2 CTBP1 CTPS1 CTPS2 CTTN CUL3 CUL7 CWC15 CXADR CYB5A CYB5R3 CYC1 CYFIP1 CYP51A1 DAB2 DAP DBT DCK DCLK1 DCPS DCTN1 DCTN3 DDB1 DDX1 DDX17 DDX18 DDX19A DDX20 DDX21 DDX24 DDX27 DDX3X DDX42 DDX47 DDX49 DDX5 DDX52 DDX54 DENR DHCR24 DHODH DHRS9 DHX15 DHX29 DHX36 DHX8 DIMT1 DIP2B DIS3 DLAT DLD DLGAP4 DNAJA1 DNAJA2 DNAJB11 DNAJB4 DNAJC13 DNAJC2 DNAJC7 DNAJC9 DNM1 DNM2 DNMT1 DNMT3A DOCK1 DOCK6 DOCK9 DPP3 DPP9 DPYSL2 DPYSL3 DRG1 DRG2 DTYMK DUT DYNC1H1 DYSF EBNA1BP2 ECE1 ECPAS ECT2 EDC3 EDEM3 EDF1 EEA1 EED EEF1D EEF1G EEF2 EFHD2 EFTUD2 EHD2 EHD3 EIF2A EIF2AK4 EIF2B1 EIF2B5 EIF2S1 EIF2S2 EIF3A EIF3B EIF3D EIF3E EIF3F EIF3G EIF3H EIF3I EIF3K EIF3L EIF3M EIF4A1 EIF4A3 EIF4B EIF4G1 EIF4G2 EIF4H EIF5 EIF5B EIF6 ELAVL1 ELOB ELP3 EMC8 EMG1 EMILIN1 EML1 EML2 ENAH EPB41 EPB41L2 EPHA2 EPM2AIP1 EPN2 EPRS1 ERAP1 ERC1 ERCC6L ERG28 ERLIN2 ERMP1 ERO1A ERP29 ERP44 ESF1 ESYT1 ESYT2 ETF1 ETFA ETFB ETFDH ETHE1 EWSR1 EXOC1 EXOC3 EXOC8 EXOSC10 EXOSC2 EXOSC6 EXOSC7 EZR FABP5 FADS1 FAM114A1 FAM114A2 FAM120A FAR1 FARSA FARSB FASN FBL FBXO22 FBXO38 FCF1 FDXR FEM1B FEN1 FHOD1 FKBP2 FKBP4 FKBP8 FKBP9 FLNA FLNB FLNC FLOT1 FLOT2 FNBP1L FSCN1 FTH1 FTSJ3 FUBP1 FXR1 G3BP1 G3BP2 G6PD GAA GAK GALNT1 GALNT2 GANAB GAPDHS GAPVD1 GART GATM GBE1 GBF1 GCDH GCN1 GDI1 GDI2 GEMIN5 GFUS GGT7 GIGYF2 GIT1 GLG1 GLOD4 GLRX3 GMPPA GMPS GNA13 GNAI2 GNB1 GNL1 GNL2 GNL3L GNPDA1 GNPDA2 GNS GOLIM4 GPC1 GPD1L GPI GPR107 GPS1 GPT2 GPX7 GRAMD4 GSK3A GSK3B GSPT1 GSR GSS GSTM4 GTF2F2 GTPBP4 GYS1 H1-0 HACD3 HADHA HADHB HARS1 HAT1 HDAC2 HDGFL2 HEATR1 HEATR3 HEATR5B HECTD1 HELLS HERC4 HEXA HEXIM1 HIBADH HIKESHI HK1 HK2 HMGB2 HMGCS1 HNRNPA3 HNRNPF HNRNPH1 HNRNPK HNRNPUL1 HNRNPUL2 HOOK3 HP1BP3 HPCAL1 HPRT1 HSD17B10 HSD17B4 HSP90AA1 HSP90AB1 HSP90B1 HSPA4 HSPA4L HSPA5 HSPA8 HSPB1 HSPBP1 HSPD1 HSPH1 HTATSF1 HTRA1 HUWE1 HYPK IDE IDH1 IDH2 IDH3B IDH3G IDI1 IFRD2 IFT22 IGF2BP1 IK IMMT IMP3 IMPA2 IMPACT IMPDH1 IMPDH2 INCENP IPO5 IPO7 IQGAP1 IQSEC2 ISG20 ISOC1 IST1 ITGB1 ITPR3 JMJD6 JUND JUP KDM2A KDM5C KEAP1 KHDRBS1 KIF11 KIF22 KIF23 KIF2C KIF3B KIN KLHDC4 KPNA2 KPNA3 KPNA4 KPNA6 KPNB1 LACTB LAMB2 LAMTOR1 LANCL2 LARP1 LARP4 LARP7 LASP1 LDB1 LDHA LEMD2 LEMD3 LGMN LIG1 LIG3 LIMD1 LMAN1 LMNA LMNB1 LMNB2 LNPEP LONP1 LOX LPP LRBA LRP1 LRPAP1 LRRC47 LRRC8A LSG1 LSM6 LSM8 LSS LTN1 LTV1 LUC7L LUZP1 MACROH2A1 MAK16 MAN2A2 MANF MAP1A MAP4 MAPK3 MAPK9 MAPKAPK2 MAPRE1 MARS1 MAT2A MCM2 MCM3 MCM4 MCM6 MCM7 MCMBP MCU MDH1 MDH2 MDN1 ME1 ME2 MED10 MED8 MEMO1 METAP1 METAP2 METTL16 MICU1 MKLN1 MLEC MLF2 MMP14 MNAT1 MOB3A MORF4L1 MORF4L2 MPP2 MRPL12 MRTO4 MSRB3 MTA2 MTAP MTCH1 MTDH MTHFD1 MTHFD1L MTMR1 MTMR6 MTMR9 MTOR MTREX MVD MYBBP1A MYH10 MYO18A MYO1C MYO1D MYO5A MYO6 MYRF NAA10 NAA11 NAA15 NAA20 NAA25 NAA35 NAA50 NACC1 NAGA NAGK NAMPT NAP1L1 NAP1L4 NAPA NASP NAT10 NAV1 NCAM1 NCAPG2 NCAPH NCBP1 NCDN NCOR2 NDC80 NDRG1 NDUFAB1 NDUFS1 NDUFS2 NDUFS3 NECAP2 NEDD4 NELFA NFAT5 NFIB NFIX NFU1 NGDN NHERF1 NIBAN1 NIP7 NIPBL NIT1 NIT2 NKRF NLE1 NMD3 NNT NOAZFP NOB1 NOC2L NOC3L NOLC1 NOM1 NONO NOP14 NOP2 NOP56 NOP58 NPEPL1 NPM1 NPTN NQO1 NRDC NSA2 NSDHL NSF NSFL1C NSUN2 NT5C2 NT5C3A NT5C3B NT5DC2 NUCB1 NUCKS1 NUCLEOLIN NUDC NUMA1 NUP43 NUP50 NUP54 NUP62 NUP93 NUTF2 NXF1 OAT OBSL1 OGA OGDH OGT OPA1 OPLAH OS9 OSBP OSBPL8 OSBPL9 OTUD6B OXCT1 P3H1 P3H4 P4HA1 P4HA2 P4HB PA2G4 PABPC1 PABPC4 PABPN1 PACSIN2 PACSIN3 PAF1 PAFAH1B3 PAICS PAIP1 PAK1IP1 PAK2 PALLD PAPOLA PAPSS1 PARP12 PARVA PBDC1 PBK PBX1 PC PCBP1 PCBP3 PCCA PCK2 PCOLCE PCYOX1 PCYOX1L PCYT1A PCYT2 PDAP1 PDCD11 PDCD4 PDCD6 PDCD6IP PDCL3 PDHA1 PDHB PDIA3 PDIA4 PDIA6 PDK1 PDLIM5 PDLIM7 PDP1 PEA15 PES1 PFDN1 PFDN4 PFKL PFKM PFN1 PGAM5 PGD PGM1 PGM2 PGM3 PGP PGRMC2 PHAX PHF14 PHGDH PHIP PI4KA PI4KB PIK3C3 PIK3R4 PIN1 PIP4K2B PIR PITPNB PLAA PLCB3 PLCG2 PLD3 PLEC PLK1 PLOD1 PLOD2 PLXNB2 PMM1 PNN PNO1 PNP POGZ POLD1 POLR1B POLR1D POLR2B POLR2C POLR2D POLR2E POLR2H POLR3A POLR3B POP1 PPFIA1 PPIB PPID PPIE PPIL3 PPL PPM1G PPP1CB PPP2CA PPP2R1A PPP2R1B PPP2R5D PPP4C PPP6R2 PQBP1 PRDX4 PRIM2 PRKAR1A PRKCSH PRKRA PRMT1 PRMT5 PRMT7 PRPF39 PRPF4 PRPS2 PRPSAP1 PRRC2A PRRC2C PSMB5 PSMB7 PSMB8 PSMC2 PSMC3 PSMC4 PSMC5 PSMC6 PSMD13 PSMD2 PSMD3 PSMD9 PSME3 PSPC1 PTBP3 PTGIS PTK2 PTK7 PTMA PTPN23 PTPRF PUF60 PUM1 PUS7 PWP1 PWP2 PXDN PYCR1 PYGB PYGL QDPR RAB12 RAB1B RAB22A RAB35 RAB3D RAB3GAP1 RAB3GAP2 RAB4A RAB5B RAB5C RAB6A RAB7A RAB8A RAB8B RABEP2 RABGAP1 RABGGTB RACGAP1 RAD23B RAD50 RAI14 RALB RANBP9 RANGAP1 RAP1B RARS1 RASA1 RBBP5 RBBP7 RBM15 RBM17 RBM27 RBM8A RBPJ RCC1 RCC2 RCL1 RCN3 RELA RFC3 RFC4 RHOT1 RHOT2 RIF1 RIOK3 RIPK2 RNF126 RNF2 RNF40 RNPS1 ROCK1 RPA1 RPF1 RPF2 RPL10 RPL10A RPL11 RPL12 RPL13 RPL17 RPL19 RPL22L1 RPL23 RPL23A RPL24 RPL27 RPL28 RPL3 RPL30 RPL31 RPL32 RPL35 RPL35A RPL36 RPL38 RPL4 RPL5 RPL6 RPL7 RPL7A RPL8 RPLP2 RPS11 RPS12 RPS13 RPS14 RPS15A RPS16 RPS17 RPS18 RPS19 RPS2 RPS20 RPS21 RPS23 RPS24 RPS25 RPS27 RPS28 RPS3 RPS3A RPS4X RPS5 RPS6 RPS7 RPS8 RPSA RRBP1 RRM2 RRP12 RRP15 RRP9 RSF1 RUNX2 RUVBL1 RUVBL2 RWDD1 S100A10 S100A13 S100A4 SACM1L SAFB SAP30BP SARNP SART1 SBNO1 SCAF11 SCFD1 SCRIB SDAD1 SEC22B SEC23A SEC24B SEC24D SEC31A SEH1L SEL1L SELENBP1 SELENOT SEPTIN11 SEPTIN5 SEPTIN8 SEPTIN9 SERBP1 SERPINE2 SERPINH1 SESTD1 SF3A1 SF3A2 SF3A3 SF3B1 SF3B2 SF3B5 SFPQ SFXN3 SH3BGRL SH3BGRL3 SH3GL1 SH3GLB2 SH3KBP1 SHC1 SHMT1 SLC12A4 SLC25A1 SLC25A10 SLC25A11 SLC25A24 SLC25A3 SLC27A4 SLC30A7 SLC44A1 SLC4A7 SMAD4 SMAP1 SMARCC1 SMARCC2 SMARCD2 SMARCE1 SMIM7 SMNDC1 SMPD4 SMU1 SMURF2 SNIP1 SNRNP200 SNRNP40 SNRPA1 SNRPB2 SNRPC SNRPD1 SNTB2 SNX1 SNX18 SNX5 SOAT1 SON SPARC SPAST SPATS2 SPRYD4 SQLE SQOR SRBD1 SRC SRI SRM SRP68 SRP72 SRPK1 SRPK2 SRPRA SRRM2 SRSF1 SRSF11 SRSF7 SSR4 SSRP1 STAG1 STAT1 STAT3 STAT5A STAT5B STAU1 STIM2 STIP1 STK25 STMN1 STOM STRAP STRN3 STT3B STXBP1 STXBP3 SUB1 SUCLA2 SUCLG1 SUCLG2 SUFU SUGT1 SUMF2 SUN2 SUPT16H SUPT5H SUPT6H SURF4 SYMPK SYNCRIP SYNE1 SYNJ1 SYVN1 TAF15 TAF2 TALDO1 TARS1 TBCA TBCEL TBK1 TBL2 TBL3 TCEA1 TCERG1 TCF25 TCP1 TECR TES TFB1M TFRC THEM6 THRAP3 TIMM44 TJP1 TK1 TKFC TKT TLE5 TM9SF3 TMED2 TMED7 TMED9 TMEM11 TMEM43 TMSB10 TMTC3 TMX2 TMX3 TNC TNPO1 TNS1 TNS2 TOM1 TOM1L2 TOMM70 TOP1 TOP2A TOP2B TOR1A TOR1AIP1 TOR1B TPM1 TPM3 TPM4 TPP2 TPR TRAP1 TRAPPC3 TRAPPC6B TRIM3 TRIM47 TRIP12 TRIP13 TRIP6 TRMT61A TRPM4 TSG101 TST TTC38 TTLL12 TUBA1B TUBA1C TUBA4A TUBB3 TUBB6 TUBGCP2 TXLNA TXNDC12 TXNDC5 TXNL1 TXNL4A TXNRD1 U2AF2 U2SURP UBAP2 UBE2C UBE2H UBE2K UBE2Q1 UBE2V1 UBE4A UBE4B UBQLN4 UBR5 UCHL3 UCK2 UFC1 UFD1 UGGT1 UMPS UNC45A UPF1 UROD USO1 USP10 USP14 USP15 USP30 USP4 UTP14A UTP20 UTP25 UTP4 UTRN VAC14 VARS1 VAT1 VCL VDAC1 VDAC2 VPS16 VPS26C VPS35 VPS35L VPS39 VPS51 VPS52 VTA1 VWA5A WASHC3 WASHC4 WASHC5 WBP2 WDFY1 WDR1 WDR12 WDR26 WDR47 WDR48 WDR74 WDR91 XDH XPO6 XRN2 YAP1 YBX1 YES1 YIPF3 YME1L1 YTHDF2 YWHAB ZC3H15 ZER1 ZFPL1 ZFPM2 ZGRF1 ZNF207 ZNF771
Column: mmc4.xlsx-Sheet1-hard_vs_soft_FC_1_5_p_0_05

Genes (63): ACTN1 ADAM10 ANXA1 ANXA11 ANXA3 ANXA4 ANXA5 ANXA6 ANXA7 BGN CALU CAVIN1 CKAP4 CNN2 CNN3 COL11A1 COL12A1 COL1A1 COL1A2 COL5A1 COL5A2 COL7A1 CRELD1 CRYAB DAB2 DPYSL3 EMILIN1 EML1 GPC1 HTRA1 ITGB1 JUP LAMB2 LMAN1 LOX LRP1 MAPK3 MMP14 NAA11 NCAM1 P3H1 P4HA1 P4HA2 PALLD PCOLCE PFN1 PLOD1 PLOD2 PLXNB2 PTGIS PXDN ROCK1 RPSA S100A10 S100A13 S100A4 SERPINE2 SERPINH1 SHC1 SPARC TNC TPM1 VWA5A
Column: mmc4.xlsx-Sheet1-63_common_elements_in_hard_vs_soft_FC_1_5_p_0_05_and_ECM_GENE

Genes (57): ACTN1 ADAM10 ANXA1 ANXA11 ANXA3 ANXA4 ANXA5 ANXA6 ANXA7 BGN CALU CAVIN1 CNN2 CNN3 COL11A1 COL12A1 COL1A1 COL1A2 COL5A1 COL5A2 COL7A1 CRELD1 CRYAB DAB2 EMILIN1 GPC1 HTRA1 ITGB1 JUP LAMB2 LMAN1 LOX LRP1 MAPK3 MMP14 NCAM1 P3H1 P4HA1 P4HA2 PALLD PCOLCE PFN1 PLOD1 PLOD2 PTGIS PXDN ROCK1 RPSA S100A10 S100A13 S100A4 SERPINE2 SERPINH1 SHC1 SPARC TNC TPM1
Column: mmc5.xlsx-Table_S2-Unnamed_10; mmc5.xlsx-Table_S2-Unnamed_12

Paper: PMC12464549
